Paper: PMC2640357 (part 4 of 10)
Gene lists read by software from the paper's tables and supplementary files (Rummagene). Names were converted to human gene symbols, whatever the organism studied; row order is not kept.

Column: 1471-2105-10-42-S2.xls-Sheet1-exp0_ovary
Genes (1933): SIRT2 NDUFB5 UBAP2 ZRSR2 ZNF562 VBP1 EFTUD2 SAP130 PRDX4 NUP153 LRRC47 ANAPC13 PPP4R1 TRAPPC3 IMPA1 MNT RAE1 TSNAX PI4K2B SMIM19 TRAPPC2L SELENOF HSPD1 DGLUCY HNRNPH3 SF3B2 UBA1 UBAP2L BCAP31 RPL5 ZNF512 SRP14 BZW2 MED11 GOLM2 TNPO1 ANKRD28 MRPS22 RBPJ YTHDF1 DYNC1I2 INO80E FANCL SLC25A5 PLRG1 MRPS17 PSME3IP1 MORF4L1 AUP1 EIF3H EIF2A NFE2L1 MED17 GABARAP CDC16 PLOD3 GLRX2 MRPL10 ACVR1 UBE2F HAUS2 SYVN1 CLK1 AZIN1 RAB18 SLC61A1 EMC7 SLTM RPP38 COA6 NOC3L SUMO2 TRMT10C ZCCHC17 MICOS10 PSMD7 TEX10 GGNBP2 PRORP TBC1D10B SEC31A DNPEP DBI SLC25A4 RNF34 UXT TMED9 SEC24B ARL2BP NOSIP RPAIN BZW1 APMAP RASA1 COPZ1 SHLD2 CASP9 PHF8 STRAP TRIP12 TSG101 PSMD11 PRDX1 KAT8 RPL11 TLNRD1 NDUFC1 MRPL49 PABPC1 ATP6V1G1 PARN USP14 SLC25A3 JAGN1 DEDD2 SLC20A1 RPL38 TBC1D15 RMDN1 GLB1 PPP1R8 ATP5ME YME1L1 PSMA3 SRPK1 CRADD PRPF38A MRPS35 COMMD7 COPS2 HPS6 CCDC90B ZNF33A OCIAD1 MRPL3 R3HDM1 MEN1 METTL18 VDAC3 THAP12 CDC26 RAF1 SUPT20H UQCRC1 NECTIN2 TOMM7 BRD4 EMC3 CNBP HMGXB4 APEX1 ZNF84 AARS2 CTDSP1 LMAN2 PEBP1 DCAF13 RBMX2 SDHA SEC22A RNF4 ZW10 CYBC1 C14orf119 ARF4 DCTN6 BCAS2 PSMA5 UBTD2 PRMT2IP ZFAND1 RTF2 PPM1D BOLA3 EEFSEC MTO1 RPL17 GORASP2 OSBPL9 POLR2H ARL8B TMEM43 CLTC MRRF UBR4 TRA2A PSMD12 NME7 SRSF5 ZNF2 TMEM258 TBP TFG NUDT5 ALG5 HNRNPAB RUSC1 RNF44 POM121 ERGIC3 BAZ2B SUMO3 DPY19L4 APBB3 DROSHA CEP95 POP4 MYDGF RAP2A HPF1 HGS UBQLN4 TMEM186 TVP23B KYAT3 EIF1B RPS21 MRM2 NOP56 ATAD1 ECHS1 RAB11A POT1 TBL2 CRLF3 DDX5 SECISBP2 CIAO2A UHRF2 SUCO ZNF207 ADIPOR2 SRSF11 TMEM260 POLR2K POGZ ZNF706 BLCAP SF3B6 EMC4 NIPA2 EEF1AKMT3 RETREG2 NDUFA5 ATOX1 XPO6 RAB7A PYGO2 PCMT1 COMMD1 CUEDC2 ZNF384 AMD1 PTGES3 SMARCC2 NSUN2 DCTN4 MBD4 YIF1A BLOC1S2 CCT8 MCCC1 GINM1 SEC13 VAMP7 TATDN1 LRRC40 KLHL8 PPP2R5E FEZ2 ETF1 ATIC TBC1D9B AHSA1 RPS24 MEPCE FAM13B SNAPIN HSD17B7 QRICH1 NARS1 RNF115 ADO SF3B5 EPS15 CHAMP1 QTRT2 VPS16 TFIP11 TGDS PPP6R1 NISCH MFAP1 BUD23 DCTPP1 MDH2 IK ARHGEF18 BFAR RBM5 LMAN2L HSD17B4 RPL9 RPS20 TMEM126B RNF11 MSANTD3 HNRNPK PMS1 PIH1D1 NARF COPS4 NOL11 NDUFA2 COX6C PELO MZT2B SYNCRIP TPI1 RBM28 ITGAE ANKRD17 UBR7 ABCB7 PDCL3 ACTR1B NDFIP1 KARS1 GTF2A2 CDIPT NUP35 HBP1 DCP1A SND1 PSMD14 EEF1G TSLIG3A GTF2E1 ZNF274 DDX59 SNRPB2 ABRAXAS2 SERINC1 CLDN12 BRD7 EPM2AIP1 EIF4A1 CCAR1 POLR3E FHIP1B TMBIM4 SPCS1 PSMC5 BUD31 RPL32 NELFA RPL13 SCAF8 MRPL36 FAM156A H2AZ2 AACS CNNM3 THAP11 COPS6 MTX1 POP7 ZNF451 NDUFAF5 NUP205 GTF2B SLC25A39 PARP4 RBM6 TMEM60 ERP29 RBM4B AATF MRPL48 C5orf15 TMEM9 ZBTB8A DDRGK1 RPL26 C1orf52 CUTA EIF3M NUDCD2 TAF6 EIF3D SEPHS2 RIOK1 TMEM147 CYFIP1 COX7B IMP4 STARD7 MOSPD2 SFPQ ABHD16A RBM4 RTL6 VPS29 METTL17 PSMA2 UBA52 VCF1 CCNQ F8A1 VPS26A WDR26 ATP5MG KIN TCF20 ELP4 DNAJB6 RWDD1 RPL36AL ECD GTF2E2 UQCR10 SNX9 CRBN DAD1 RBM23 GAPVD1 MKNK2 C12orf57 NSRP1 TIMM10 DNAJB11 RPS15A SMAD4 LEMD3 LAMTOR3 SRP68 BUD13 FARS2 UQCRC2 C12orf43 KDM4C OPA1 YWHAB PPP2CA MRPS28 TMEM59 CSNK1D FBXW4 GOLPH3L TMEM50A HMGN3 VPS8 TRAPPC6B RGL2 RAP1A CCNI TACO1 DLG5 SURF4 RPS19BP1 SAP30BP EFCAB11 POLR3B KGD4 RDH14 FBXO42 RYBP H3-3A ADSS2 SIRT7 TRIT1 PSMB2 APTX HECA RPS26 SCAF11 CNOT2 GTF3C6 TMEM14C SDHB COPS3 UNC50 PABPC3 FAU TAB2 SDHD HDGF RPL6 IPO13 COPS7A ISCA2 ALKBH6 MGRN1 KDELR2 PRPSAP1 GLG1 SARAF ZCRB1 NELFB SERP1 PDZD11 BAG6 AMY2B VPS4B NCOR1 BAZ1B XPO1 MDH1 C1orf198 HYAL2 ATP5PB MRPL54 PDCD6IP SNRPC SRSF4 PSMC6 TMEM208 YTHDF2 SH3BGRL KLHDC2 DNAJC1 JARID2 PARL NDUFV2 SRP9 RXYLT1 DNAJC2 ABCF1 PPT1 SELENOS CHMP1A YIPF6 STAM TXNDC9 TMEM69 CDK5RAP1 RPL14 C1orf122 ACAD9 MRPL45 GUCD1 CLINT1 STX8 TBC1D20 MAPK6 KTN1 NEDD8 CHCHD2 HARS1 ASH1L USP3 YES1 LRRC59 YY1AP1 MITD1 ARL5A TXNL1 LRRC8D UBE2J1 LAMTOR5 FNBP1L XRCC6 EBNA1BP2 BIRC2 CCT6A SMG8 RPL37A DUSP12 DHX15 JKAMP CNOT11 S100PBP GET1 CSNK2B TOPBP1 THOC7 VPS45 MRPS30 SRP54 CHRAC1 METTL3 GSTK1 CPSF3 RPS13 EXOSC10 TNS3 TCTN3 COX11 CERS5 FIBP JOSD1 CASC3 ARFGAP2 NUDT9 NAE1 CYREN NDUFA8 UBE2E1 C18orf21 EEF1D DIABLO CHD8 SUCLA2 ATP5MK RRAGC NUP214 SDAD1 DNAJC9 ATP5MF WDR12 TXNDC17 SHOC2 PTPN9 RINT1 BMI1 MXI1 PFDN1 MRPL47 GPKOW HSBP1 RPL31 H2AZ1 CBX1 TRAPPC4 PHB2 PDIK1L BCL7B TM9SF2 PPP1R2 ZZZ3 SUCLG1 MTDH SLC30A9 DNTTIP2 AHCYL1 ATF4 ARV1 RPS17 RPS25 ILK SLK AKR7A2 PSMB4 ANKHD1 EIF3A UBL5 CCDC28A EXT2 NIF3L1 VMA12 NDUFS4 DDX27 BTBD6 CCT3 VPS25 TRMT112 CLNS1A AARS1 RPF2 PELI1 HSD17B12 PFDN5 REPS1 SKP1 RPL21 PCF11 SHQ1 CHMP2B TDP2 FAN1 COPRS LTA4H GOLGB1 VCP HGH1 UBXN2A AKR1A1 RAB13 TCF12 TBPL1 MYD88 COMMD8 ANGEL1 THUMPD2 NXF1 MRPL27 PHF10 SRP72 TOMM34 ATP6AP1 ACO2 DRG1 FAM53B RPP21 CDK4 PRICKLE4 EMC6 SYF2 CFAP20 CHCHD3 PIGG GTF2H5 USP33 NDUFS2 ZNF665 PPP1CB RPL24 SS18L2 TYW1 HEXA ATP5PF BRPF1 SMARCB1 SLC12A7 TM2D1 EDF1 CPSF4 FBXO7 DDB1 SLIRP LCLAT1 TUBA1B RAD21 B2M OXSM AAMP B4GALT2 ATP5F1B NCKIPSD ORC2 PRDX3 DNAJA3 C2orf42 GPN3 RRP36 CREG1 CEBPZ MRPL13 ZRANB2 RAN DPAGT1 RABGAP1 ILKAP HNRNPM CHMP7 ADSL HDAC1 RRAGA KIAA1191 CHID1 RBX1 SCAND1 ARAF TMEM126A PRPF18 OARD1 ANKRD49 PHAF1 COMMD3 SLC35B1 MAP1LC3B NOP58 UPF3A MTR MTCH1 SS18L1 COX6B1 ARL6IP1 THOC2 KANSL2 FTSJ3 PJA2 PIGT IARS2 TXNDC11 UBP1 RALY METAP1 ATP6V1F ACADVL CAND1 RPIA ABHD4 PFDN2 ARL2 COPB1 COX14 DYNLRB1 ZBTB5 PPP1R13B USP4 PSMA4 HERPUD1 SSRP1 SDCBP MKRN1 HMGN1 DENR FNBP4 TMX3 RANBP9 ACP2 PSMB7 NTAN1 RPL7 SDF2 KAT7 HNRNPDL STUB1 DRAM2 SUCLG2 LSM1 PDCD6 UBR2 PSMA1 NDUFA9 DCP1B CLDND1 PTK2 YARS1 SEPTIN7 SNRPA TIMM8B CCNDBP1 CLSTN1 PWP1 CTSL CSDE1 POLD2 TMEM234 CCDC50 URM1 B4GALT3 PGLS CNOT8 VOPP1 MRPL20 MCUR1 INTS9 ADAR IAH1 GBF1 CNIH1 ZNF263 PFDN4 INIP DMXL2 NSMCE1 DNAJC19 PHF13 PPP6C NUBP1 CIAPIN1 NOP10 KATNA1 PPME1 ZFC3H1 FAM177A1 VGLL4 TERF2IP RPL30 RAD17 HTRA2 TCERG1 AIMP2 ERBIN TBK1 ZNF213 CKLF FXR1 DUSP11 TMEM138 DUSP28 NELFE INTS13 HK1 SUMF1 SSBP1 C11orf58 PANK2 NKAP MANBAL COX7A2L GARRE1 CRY1 ATF7IP ANAPC16 ZNF830 VDAC2 IBTK HNRNPC RICTOR MMADHC MAGED1 AP5S1 NUP85 TDP1 TMBIM6 CLP1 MARCHF5 NSA2 RP9 ASH2L MRPS33 MAK16 UBE2R2 FBXO25 FASTKD3 TMEM167A RPL4 PKIG DBR1 STAMBP CAPZA1 CLIC1 MPHOSPH10 TIMM9 UTP6 GRSF1 HIVEP1 STARD3NL PSMA7 RPL23 SFXN1 ZCCHC3 ABCB10 WRNIP1 COQ5 BNIP3L OPTN GLOD4 PSMD6 TTC27 TWF2 TBC1D14 UBE2K MRPL32 ISCU ZNHIT6 RHBDD1 CNPY2 RAB22A SEC22B PRKRA PMF1 MAPRE1 SLC38A2 TCTA PLD2 UBQLN2 EIF4EBP2 HSPA14 NPEPPS NDUFAB1 MAN1B1 TSTD2 SNRNP27 ZDHHC16 RNH1 MYG1 RFT1 LSM10 MICU1 HAT1 PSMG2 P4HTM CHTOP THUMPD1 EIF2AK4 NDUFB4 SUPT7L RAB10 NDUFA10 SNRK OXSR1 IFNGR2 CCT7 SMIM12 TSPYL4 ZNF195 BRD9 DDX56 CCDC43 DDX41 TNIP1 CS CCT5 AREL1 PCMTD1 MCMBP GLUD1 BIRC6 WDR3 PDIA3 RPS18 EIF4H PEX2 FASTKD1 MRPL46 SF3A3 HIF1A PITPNB CCNH RABGGTB METTL13 DHX29 ARFIP2 PNPT1 SUPV3L1 RIC8A ARF5 SYNJ2BP ERH SEC61B PANX1 MFF SART1 NELFCD DCTN3 E4F1 C17orf58 MTPAP BUB3 PMPCA PDCD10 ANKRD13C MTRF1L RSL24D1 TMX2 PPP1R35 PSMB3 TMEM109 MRPL55 HMGN2 ZNHIT3 DPM1 ALG6 KHDC4 EIF4B GRHPR TMEM184B RNF5 TOMM40 ANKRD13A CYTH2 CHMP5 STRADB TXN NPC2 BTBD10 SCAP NDUFB6 NCSTN CDKN1B HDHD5 RPP30 UTP11 DTWD2 HARS2 NDUFB2 NOL7 RMDN3 MED19 KLF10 DCTN2 HMBS COX7C CTCF TIMM10B EXOC1 VPS28 SNRNP25 SERBP1 RAB1A SRSF2 ICMT XKR8 CARD19 LONP2 TRIM44 PPP1R7 NHP2 HMG20A PRCP HNRNPA2B1 PDPK1 PJA1 BCS1L TCF25 HSP90AA1 IARS1 VPS52 COX20 PDHB SERPINB6 MRPS23 PUM2 FAM53C MPLKIP RPL41 RTCA RPL37 CNEP1R1 GOLGA5 MTMR4 NDUFB1 MAP3K11 RBM39 RPF1 RNF135 UTP14C MMS19 DHX40 STAG2 SARNP MPST LSM14A PANK4 ACBD6 MRPL40 KIDINS220 TRIM24 SNW1 DNAJA2 TRIM39 PNPLA8 TMEM94 PGM2 SMARCE1 RPS5 RAB9A WDR13 RNF149 RPL15 SLC35A5 INTS8 NDUFA6 CHST14 RAB21 ALAS1 HYPK ACADM EIF4ENIF1 ADRM1 LRRFIP1 TPRG1L USP8 RAB2B CDC23 TMEM134 NAXE NAA10 SSR2 CTR9 GTF2IRD1 BANF1 GPBP1 FBXO28 EBPL UBR5 TLK2 GOLGA3 MFSD1 BIN3 SLU7 RNF7 KRT10 PSMC1 SNX15 HNRNPLL CNIH4 XPC CAPN2 PCBP2 DEXI NDUFAF2 RAB5IF MTMR14 PSMB1 KDM2B GBE1 PPIG SDR39U1 RCC2 RCCD1 TSR2 HINT2 TAF7 ZNF622 PIAS1 ZMPSTE24 ZNF32 RPL27A GOLPH3 NUP37 CARHSP1 UBE2Q2 YY1 MKNK1 PPP2R3C EEF2 NRDC CGRRF1 TCEA1 TOMM70 MICU2 CAP1 IRF2BPL RPP25L COX6A1 ATXN2 NDUFS5 MAML1 PSMD1 NKRF POLR2G ADIPOR1 CLTA ATG14 CLK3 PIP4K2C METTL5 CHD1 GUSB MAN2B1 POP5 SCP2 SNRPD2 RELCH EIF3I TARS1 SMS REEP4 SLC9A6 TALDO1 ACAT1 STAU1 RPL36A ADPRS CCDC127 COG2 YARS2 NSMCE2 NIT1 FAM193A DYNC1LI2 KIAA0753 RPL27 ATP13A1 LCOR SRP19 FEM1A AP3S1 ACTR10 LONP1 BTG1 ALDH7A1 BTBD1 RAB8A POLR2F MRPL18 C1D SOD1 RNPEP UTP18 BOD1 EIF4A3 MRPL51 COXFA4 COX17 ETFA MYL6 GGCT CWC15 PIK3R4 CZIB RPA2 SLC35A1 SF3B4 EIF6 AP4B1 NUDC UPF3B KCTD9 MTCH2 OSTC EEF1E1 FAM171A1 DPM3 LAMTOR1 CSRP1 IRF9 EEF1B2 HSPE1 DNAJA1 PEF1 TNFRSF1A GABARAPL2 FUNDC2 NECAP2 MTREX ATP5PD DHRS1 DHX32 RBMX RNF103 ZBTB11 HINT1 KXD1 ATP6V1H ATP23 LZTR1 UFD1 LETMD1 EIF2AK3 CIAO2B DDX18 RIOK2 CD63 LUC7L3 ECHDC1 PPP1CC ATP6V0E1 CCDC12 FSAF1 CALCOCO1 BANP ABITRAM IER5 MRPS14 RACK1 MRPL11 DENND5A SMARCAD1 TIMM13 YEATS2 MRPS6 DYNLT3 IFT20 TIMM23 RPL35A HDAC3 UQCC2 SLC35B2 MANF NACA CGGBP1 FKBP3 PLEKHJ1 RNF10 NDUFB11 ANAPC10 GNPAT NGDN SNF8 C2CD5 EIF3L RTRAF LGTN PIK3C3 NSUN5 MRPL37 GLA TM9SF1 UBE2D4 KANSL1 VPS72 LRBA CSTPP1 ABCE1 SNRPG TEX2 KRTCAP2 PEX11B NAT10 HNRNPR RANBP6 OFD1 TOR1A YWHAG NIT2 NFU1 RPS27A ATP5F1C IVNS1ABP LAPTM4A MAP2K1 TUBB4B SURF1 CDK2AP1 MED22 LSM3 GHITM MOB4 RPS8 SNU13 HMGCL RABGEF1 ZDHHC6 OSER1 IPO5 PSMB6 ZC3HC1 ATP5F1E WASHC5 SNUPN CMPK1 ACTR3 PTDSS1 WDR70 NDUFB3 THAP7 ENY2 ATP6V1D SRSF3 NDUFAF4 WDR45B TXNDC5 NCK2 TOMM20 UROD NDUFS6 AMPD2 GTF3C3 ARMC1 SSB NPTN PSMB5 PDCD7 DPP8 MRPS31 RHOT1 PLEKHO2 NECAP1 ATP5PO FUCA2 CUL1 SACM1L TMEM183A MRPL42 TXNDC12 SMURF2 DAP3 ANXA5 TRAPPC2 PSMD2 SUN1 ZNF143 GPN1 DARS1 MRPS7 XKR5 PIM3 TRIM32 GLRX5 BLOC1S1 RPS6 STOML2 PRPF19 MRPL16 TMEM184C ATP5MC1 UBE2D3 TTLL5 RNF167 TTC31 EPC2 GOSR1 INTS3 LSM6 GOT2 HMGN4 CUL2 SH3GL1 MRPL39 NCOA6 TSEN34 SHISA5 ABI1 RMND5B TOP2B HDHD2 FBXL12 VPS11 PUM3 SLC25A36 DYNLT1 UBE2A RPS10 ACAA1 SMPD4 COPS5 BTF3L4 CTBP2 NDEL1 ZFYVE26 KHDRBS1 CETN3 TASOR PRPF38B MTX2 CHORDC1 NFKBIA USP15 ERAL1 PTP4A2 NOA1 SUMO4 FDPS MICOS13 TFB1M TAF9 YWHAQ KIFBP SNX3 UBE2V2 ANXA7 ANKRD54 CBLB SPAG7 COG5 ITFG1 RPL12 JTB BET1 GAR1 IFT80 SLC35D4 RB1CC1 COX4I1 GPBP1L1 HSD17B10 VTI1B OS9 CHCHD4 STK24 FIG4 SCAMP3 RPN2 PARK7 CHTF8 UBE4A COX10 TRAPPC1 ERGIC2 TAF1D CCT4 BRK1 R3HDM2 DCAF12 MRPL1 ZNF189 TPRKB GLT8D1 CYRIB LASP1 PCBP1 CENATAC GSTO1 DHX33 NDUFV1 AEBP2 MTPN CEP170B MRPL14 RPLP2 CLPX VMA22 ZNHIT1 RNF139 PPP6R3 GOLGA4 SCCPDH COX5B FOXJ2 SLC25A20 KCMF1 UPF2 ATXN10 RAB1B PRPF3 MUS81 XPOT HAUS1 CRNKL1 MRPL17 ROMO1 DDX1 MARK3 WDR73 NUP54 RPRD2 TRAP1 MYL6B AAR2 MTIF2 DYNLL1 PRDM4 TAF10 PPP3CB PSMA6 TMA7 ANKRD46 TRIM21 HNRNPA1 ZFAND5 PIGP KIAA2013 NGRN MMGT1 UBE2N TTC1 SLC71A1 TRIAP1 TRAPPC8 CLPTM1L VPS54 ATP2A2 RPS15 NDUFB9 GNL3 CLOCK NOB1 EIF4E2 RTN4 BECN1 PSMC2 TUBA1C MRPL34 MRPL22 MAT2B ANKS1A GNG5 CRTC3 USP7 MPC2 ZNF410 C2CD2 RNF13 SELENOT NPLOC4 FNTA RWDD4 FN3KRP MORF4L2 POLR2B LRP10 CLK2 ARPC5 FBXL3 DOLPP1 PPP1R11 DENND4C TMEM50B COPB2 BABAM2 FAM32A RPLP1 RPRD1B ARCN1 FBXO34 SPPL2A CTNNBL1 RPL19 LDHA AGL ZCCHC8 ZUP1 YIPF3 PSME1 EIF2B2 PSME2 LRPPRC RPS11 APIP SURF6 PHIP UBE2E3 XRCC5 DR1 SF3B3 YPEL5 PLOD1 ATP5F1A EIF4A2 CRLS1 SNRNP200 ZMAT2 POLR3C MRPS24 DUS1L RPL10A CERS2 KATNIP AQR SERINC3 HELZ NCOA4 EIF2AK1 GLO1 SRSF7 SELENOK PPP2R2A PUM1 UBC NIFK EIF2B1 TRIM11 FAM3C CBX3 AFTPH ZDHHC7 COX16 ZMYND8 GNPDA1 COX8A KDM3A ZC3H14 IRF3 MEA1 MORC3 MAEA SEC11A HEBP2 GCSH RBM15B UIMC1 LAMTOR2 NUB1 SEC61G NDUFA3 TSLIG1 VARS2 MTA3 EIF3E RSRP1 PTS GNB1 BMS1 ALS2 GCC2 CTDNEP1 PPP4R3B PRR13 RAP1B PREB DVL1 RPS4X BRI3 ATRAID FAM50A PSMD10 CSTB ATP1A1 CFAP298 RPS27 DDX47 ATG101 CISD2 SPG21 POLR2I SNX14 ARL6IP4 SFT2D1 RFC1 RPL35 DHX16 PMPCB SMAP1 TRIM33 VEZF1 TMSB10 TMEM41B PPP1R15B CALM2 MALSU1 RCN1 HADHB BCL10 COX7A2 RBM7 EAPP RPS3A RPS29 ARMCX3 RPL39 DAZAP1 CCDC51 SKIC2 SNAP47 KDSR KDM1A CDK5RAP3 STRIP1 DDX50 NMI ZC3H15 EID2 CAMLG TXNRD1 IER3IP1 TRPT1 TMEM248 PAPSS1 U2AF1 SPATS2L SNRNP35 RPS12 SH3GLB1 RPS7 TERF1 SEC24C YJU2B RPL26L1 TSC1 ZNF627 IQCB1 EIF3F ATP6AP2 ARIH1 RBM12 UBE2I TRIP4 IGBP1 LCMT1 RAB11FIP5 SUPT5H GPX4 ADNP CCDC86 TUFM INPP5E ARPC2 ACTG1 LIPT1 CDKN2AIP TMEM123 METTL1 RNF40 NGLY1 TUT4 VPS4A WBP2 NUCLEOLIN CCM2 PPP3CA CYB561A3 PABPN1 WIPF2 ARPC3 RMC1 TRIR BRD3 LEPROTL1 LARP7 C19orf53 MRFAP1L1 KIF3B TARBP2 CDC123 UGP2 PCID2 ARMCX6 TPT1 PNMA1 ZMIZ1 MARCHF7 MMUT HNRNPA0 ASNSD1 RRS1 NUDCD3 NDUFS3 UBE2Z IMMT PPIL3 COA4 BOLA2 KCTD10 TMEM39A DCK ESYT1 ANKMY2 ILF2 DENND6A RNF20 RPL34 RTCB HPRT1 SAMM50 EIF3K RSU1 RNF111 RPL23A THOC1 TSFM ANP32B BTAF1 SKA2 NAT9 RAC1 LMBRD1 DHX30 TBCA SIN3A CLASP1 RIOX1 UQCRQ ITGB3BP MLH1 UFSP2 SRSF9 TMEM128 DNAJC7 HAX1 IMP3 SNRNP70 DENND10 TMEM87A TENT4A TSPAN17 UAP1 GOLT1B EXOSC8 RNASEH1 PCNP FHIP2A TM2D2 DMTF1 MRFAP1 HNRNPF RAMAC SLBP

Column: 1471-2105-10-42-S2.xls-Sheet1-exp0_uterus
Genes (1934): PNPT1 KMT2E COX7C CNEP1R1 ATP1B3 IFNGR2 CTDNEP1 PPP1R2 MFSD1 TRPT1 MMUT RPL32 FAM32A NIPA2 XPOT ITPA C12orf43 COPB1 GTF3C6 GNPDA1 BTBD10 INTS9 TRIM28 EIF2AK1 CCNQ POLR2K ALG2 LCMT1 GTF3C3 MDH1 UROD SNRNP200 YIF1A NPEPPS MRPL11 CCNI PITPNB PIGF DR1 NUB1 PRDM4 WAC VCPKMT CS LMBR1L NUP205 COX5A NSUN2 PEX3 PRPF8 NACA SNRPG PIGT RPL37 GOLM2 COMMD10 ARHGEF18 MTX1 BLOC1S4 MRPL24 REPS1 FBXW4 ZNF148 CHTF8 POT1 KDM3A EEF1B2 BMPR1A RPF1 PPP6C RAD23A TRAPPC1 PI4KA PAXIP1 RRM2B TASOR FUCA2 POU2F1 VDAC2 OFD1 C6orf120 FDPS AKAP8 MRPL53 MRPL54 CCDC127 RPL12 UBAP2 SEC24C SRRM1 RPS12 SRBD1 ATP5PB ENY2 GNB1 CTNNBL1 NHP2 TCERG1 WSB1 ATP5F1E DAZAP1 PIK3C3 THOC7 MSANTD2 SLC20A1 INPP5E GABARAP PSMA5 VTA1 TMEM69 SHOC2 ATP5MC1 EIF2B4 RNF13 AIMP2 TM9SF2 HSPA8 USO1 PREB MANF HYAL2 TBCA HAT1 RPS20 RNF10 MYG1 ITGB3BP NUDC LRRFIP1 TERF1 NDUFS3 RAMAC RNF185 C1orf122 SUCLG1 MYD88 DENR RSPRY1 CALM2 ATP6V1F WASHC5 FBXO34 ERGIC2 GTPBP4 SERINC1 GOLGA4 UBE2I THOC1 NXT1 UPRT ZBTB11 SF3B5 MRFAP1L1 DNAJC1 VMA12 VCF1 DERA KIF2A KIAA0753 ANKRD49 MITD1 PARN GOLT1B HERPUD1 RB1CC1 CYBC1 SUCO YTHDF2 STARD3NL RANBP6 ATP6V1G1 NDUFAB1 OXSM KAT8 FAN1 ZNF410 BUD13 COMMD8 CHMP2B TRIM24 NDUFA8 ACO1 RPL11 MAP3K7 GPN3 BIN3 SMARCAD1 RPL27A SRSF4 ATP5PD NUP37 SS18L1 NOP58 ZNF562 GTF2E1 SPCS2 KIDINS220 SSBP1 SRP54 VPS8 POLR3K SLC66A2 POLR3C HNRNPM RYBP RALY YIPF1 CYB561A3 ACOT13 CSTF2 MUS81 COPZ1 UBE2R2 PUF60 CEP95 FEZ2 FAM13B RPS4X CCDC86 HELZ ZNHIT1 MEMO1 ZNF263 HNRNPA1 DYNLT1 VMA22 DDB1 RNF40 TAF2 TRIM41 UBP1 DDX18 CLPTM1L CFAP20 COQ10B AMY2B RPL34 AUH RABGAP1 MRPL17 RBM23 TMEM14C DNAJC24 LAMTOR5 SNX14 PPP3CB CDC23 PSMD7 RBM28 SRP72 EIF4B FAM53C MAP4K3 RAC1 RPL5 MRPS7 NDUFB6 IBTK ZDHHC6 SFT2D1 CHMP7 TWF2 MARCHF7 DERL2 DDX41 ATAD1 CHMP4A CTBP2 RAP1B CAPZA1 TRIR RANBP2 ARMC1 FTSJ3 ACADM ABCE1 RPA2 NOP14 RDH14 CTDSP2 DHX36 NDUFAF6 DNM1L FN3KRP YTHDF1 SARNP HEXB RPP21 TUFM COG1 SMIM19 HIF1A MTMR4 ASH1L TMEM87A EIF2B2 NOL11 NIFK ZCCHC17 GTF2H5 RXYLT1 PCMT1 POLB ATG101 WDR3 NAA35 METAP1 DLST NDUFB1 COX15 TMEM258 STAMBP TMEM42 AP2M1 FAM193A RAE1 RPLP2 KCTD18 NDUFA2 RAB1A BTAF1 EIF2B5 ATG14 RPL18A SCAP PSMC2 MRPL14 JARID2 FBXO30 EIF3D SEC31A STAU2 ATMIN SLC35A5 SRSF9 SMARCB1 UQCRQ FASTKD1 NUBP1 CCT7 GTF2B ORC3 MTA3 WASHC4 RMDN1 LSM14A SIRT1 CUL2 AGK PPIP5K2 ATP6AP2 NXF1 IQCB1 ALS2 NUP107 LSM10 ATP6V1H ATP5MC2 RARS2 PPP2R3C NUCLEOLIN ZFC3H1 DDX47 PTS GORASP2 DHX29 PPIE BLOC1S1 SERPINB6 C19orf53 GGNBP2 MARK3 MKRN1 SVBP CCAR1 ST13 HSD17B7 CRNKL1 ABCB7 ILF2 MRPL18 NDFIP1 RAB10 EXOSC8 SLC9A6 OAZ2 PSMC6 SF3B4 OBI1 ZNF627 PSMF1 ICMT GOLGA5 MCCC1 POLR1B ZCCHC8 CLTC NARF TARDBP UBE2Z TCF20 FEM1C ING2 REXO4 PELO KDM2B RAD21 TTF1 TBC1D14 WTAP SH3GLB1 SMAP1 RAD17 MRPS33 ATG5 RTF2 RPS29 TRMT13 HSPD1 EIF3F HMG20A SLU7 CTDSP1 LRPAP1 SEC61B EIF3L COX8A COX7A2L PHF13 VEZT STRAP RPP14 ANAPC10 FICD MAN2B2 TPRKB BABAM1 PDHA1 C5orf15 PIGP OSTC LRRC40 CGGBP1 GPS2 RPAIN PKN2 SYF2 NSUN4 DDX56 RPRD1B R3HDM2 STAU1 ERAL1 TCTN3 TMBIM6 KDSR ATP5PO UTP11 ACTG1 COA4 VPS29 HGS NSRP1 TGOLN2 ZCCHC3 RPL27 SLC71A1 ETF1 NT5C3A CHD1 ANP32B NUP153 TMEM248 SERF2 YY1 ZC3H14 ATP6V1B2 ERLEC1 VPS45 DDX50 PSMD12 MTMR14 PTGES3 RPS15 BOD1 UBQLN2 FAM20B PTK2 PPWD1 ADPRS KLF10 PRR13 EMG1 SCFD1 ARL2BP UBA3 ZNF451 DYNLL1 NSA2 MIS12 PSMA2 BCS1L SFPQ CLK2 HADHB PPP1R15B NDUFA9 MBOAT7 TM2D1 ZRANB2 MAPK3 SKP1 CASC3 PAN2 SACM1L PPP6R3 ARL2 BRI3 RPL41 RPL8 SNX3 MAK16 MRPS24 ZCCHC9 SLC35D4 LLPH DCAF13 RMDN3 PHF5A PDCD6 RAF1 EIF2B1 JAGN1 PLEKHJ1 SECISBP2 UBE2D3 ALG6 STX12 NUDT9 UPF3A PTTG1IP FHIP1B MRPL1 GPAA1 SDHD NMRAL1 LMBRD1 UXT FAM156A KAT7 TXNL1 SS18L2 GNG5 COX6C EIF4A3 MXI1 COG4 TMEM134 FSAF1 EEF1G PI4K2B THOC2 DCTN2 EAPP CHAMP1 SLC61A1 ERBIN POLR2H PSMD8 ADAR SPG21 RHOT1 SMIM7 UTP3 CRTC3 WAPL CUL1 ASNSD1 MRPS14 ABI1 INTS12 EIF3H SLC38A2 DPAGT1 YWHAQ TBCC LAMTOR3 TMEM50B PJA2 PIH1D1 ANAPC16 SCAMP2 CYFIP1 DVL1 INTS13 RNF139 SNU13 GET1 RPL35 TMEM222 MRPL34 CNBP UBR5 TUBA1C SRP19 HDHD5 SDCBP TMX3 HMGN2 ZMAT2 C18orf21 AHSA1 RNF115 NDUFAF4 PSMA1 PNRC1 TRAP1 RTN4 SARAF NELFCD CLOCK USP14 CCNL1 MAP1LC3B DNAJB14 UBC YES1 TRIP12 LAPTM4A LMAN2L CLTA UBXN4 MRPS31 URGCP GUK1 SP2 CLNS1A UBQLN4 DENND10 PMPCA NGDN MICU1 RNF44 TTC31 UTP14C CDC123 TMEM263 AGL CCT3 TMEM167B ROMO1 VBP1 CSNK2B PARL PCMTD1 TYW1 RBM5 TIMM8B TBC1D15 C3orf38 NDUFB2 ERMARD R3HDM1 ZFAND5 PPT1 STAM SELENOT KCMF1 COA1 FAM8A1 DOLPP1 OARD1 RPS18 INIP RNF111 MNT RPL17 CDK2AP1 FERRY3 C2CD2 IARS2 USP38 ZMYND8 ANKRD13A SRSF2 LRPPRC TOR1B VPS28 SKIC2 RPP30 CEBPZ RPIA MRPS27 HARS1 CASD1 MTIF2 BRK1 LARP7 PEX12 MRS2 TSLIG3A COPS4 NSUN5 ANAPC13 EMC7 DCTN6 PARK7 HDHD2 STX8 MBD4 PPP4R3B PSMB7 TOMM20 STARD7 CTR9 HNRNPK GTPBP10 NDUFV2 THAP7 SEC11A MAPK6 TOP2B VTI1B DDRGK1 PPIG PSMA7 VPS4B EIF1AX YAE1 NDUFC1 DHX16 MDH2 RAN SUMO3 LRRC47 PRPSAP1 CIAO2A XPC AAR2 DGLUCY KIAA1191 RPL26 STRADA PRPF18 DCTPP1 C1orf52 RIOK2 HDAC3 GNL3 YIPF3 IK DIABLO PLIN3 POLR2F TOMM34 FKBP3 RBM4 PHF10 MTRF1L DNAJA1 UIMC1 ATP5MK ECH1 EBNA1BP2 AARS1 NDUFS5 GRSF1 TAF6 GOSR1 MED15 OCIAD1 EMC2 UBE4A TXNDC11 CETN3 HSPE1 RNF7 SNW1 PRPSAP2 HSPA14 FASTKD5 CRLF3 BUD31 ATOX1 UFL1 ARL5A ZNF143 POLR1H ASH2L UTP6 COASY DRG1 GYS1 PSMG2 XKR5 PCGF2 NCOA4 UBE2J1 TMBIM4 PNN RPL38 TLK2 CDIPT SMIM12 NCOR1 EMC6 CEP170B HAX1 CCDC50 SND1 HSD17B10 EFTUD2 ZNF830 VPS54 MZT2B KATNIP MTERF3 PCMTD2 ERCC5 IRF3 CCDC91 KATNA1 TATDN1 NAA10 RPL30 NCOA6 MEN1 SEC61G COG5 USP33 EIF2A ITGAE KLHDC2 ZNF706 PIAS1 BAZ1B MRPL36 INTS3 DDX59 KXD1 SMPD4 CRLS1 VPS52 MED19 ATIC NUDCD3 PSMB4 NOL8 SELENOF RNASEH1 NUP85 PSMD10 SMURF2 TMEM50A ACTR10 WDR45B ANKMY2 CSK COG6 PWP1 METTL17 UBA5 DDX5 RPL10A CCDC12 IMP3 HEXA RETREG2 ZMPSTE24 RBMX2 XRCC6 FBXO42 XPO6 HAUS4 FRA10AC1 SLTM CDK5RAP1 TRIM32 TMEM109 NDUFA5 PSMC5 MRPL52 SEPTIN7 UGP2 NPTN HMGXB4 TTC19 TOMM70 USP7 KRAS PLOD3 NAGK DNAJA3 CLASRP TBC1D10B FAM222B SMARCE1 CLK1 PLRG1 SSB TM2D3 HNRNPDL KLHL8 UBE2F MPHOSPH6 C12orf57 YWHAG UBE2Q2 TMEM184C POP7 DHX33 FADD NUDCD2 HBP1 RLF ARMCX6 BTF3L4 LUC7L ATP6V1E1 HNRNPA0 CWC27 SF3B6 RAB22A NIF3L1 HINT2 COPS2 MCTS1 RPS15A SRP14 SF3B2 IFT20 ACVR1 COMMD7 F8A1 RBMX SUPT7L NOL7 CCNB1IP1 FIG4 RPS19BP1 RPS6KC1 MAT2B RPLP1 AP3S1 UBA1 ACAA1 SLC4A1AP RBM15B YWHAB TMEM147 MRPL47 TPRG1L TMEM208 SERBP1 NECAP1 CDC16 ZNF207 RPP25L RBM39 IDH3B NAA50 GTF2IRD1 RMC1 MICOS10 ARPC5L CNOT2 TOMM40 PPP4R1 SRSF5 TAF9 UHRF2 SLC12A7 RPL7 RPS7 NAT10 URM1 RRS1 CYTH2 VAMP7 CRBN CIAO2B MORF4L1 MRPL39 PIGG TMEM183A C11orf58 LEPROTL1 PSMB2 ATF4 PRORP BTBD1 UFSP2 MRPL40 APIP ZZZ3 PSMD14 COX11 TRIM44 RPRD2 MAP2K1 YJU2B NELFB WDR75 MTIF3 ALG8 RNF11 HDAC1 SLK NCKIPSD ARF5 EIF6 HGH1 DYNC1LI2 RPS13 BRD3 EEF1D ARL6IP1 OS9 ANAPC1 ZC3H15 HDLBP RANBP9 EMC3 ZDHHC3 CAPN2 MGRN1 SHISA5 KHDRBS1 CUL4A PEF1 TGDS ZNF212 RSU1 COX14 DPF2 PSMD6 PSMA6 NUP54 IFT80 EIF4H TCP1 PCBP2 INTS4 ADIPOR2 TXNDC12 PSMD11 CSRNP2 FAM234A SMG8 CTCF RSAD1 GSK3B MRPL9 UBE2A SMARCD2 PRPF19 SHQ1 DEDD2 ATXN2 MRPS30 MAGEF1 PDCL3 GPX4 MRFAP1 RALA NOC3L TMED7 ANXA5 THAP11 DENND5A SRPK1 PABPC4 SNRPB GNPAT UTP18 POLD3 PDCD7 SUN1 FIBP ADO PHIP ARL6IP4 NPRL2 ZFYVE27 RPL24 RAB1B TMX2 CAP1 LUC7L2 FBXO28 SNRNP70 RTL6 EIF3K PPP4R3A PPP1R7 UBAP2L ZNHIT6 USP3 THAP12 BFAR NPC1 EXOSC10 NUDT5 PTDSS1 EPS15 USP4 EIF2AK3 CCNC EDF1 PINX1 TSPYL4 PUM1 UFD1 DDX10 HMGN3 EDEM3 MRPL32 PMS1 IMP4 SLC35B1 TTLL5 CHMP2A MRPL16 NELFE CCDC51 TTC17 MAML1 GTF2H1 MRPS17 ISCA2 PIGU DNAJB6 OSBPL9 DAP3 SPAG7 NDUFB4 SPTAN1 AUP1 TOR1A CBX3 SLC25A5 PEX11B HNRNPH2 COX16 FAM50A ZFAND1 USP15 TAB2 MGST3 AEBP2 WDR83OS UBE2G1 RPL4 SNRPC DUS1L RSL24D1 CENATAC SNRNP27 HARS2 TMA7 PINK1 GPBP1 HIVEP1 COX7A2 TSC1 ABRAXAS2 DUSP11 PSMB1 GAK ZCRB1 USPL1 SCAMP3 MBTPS1 NDUFA12 RPL23A YPEL5 GCC2 MANBAL KGD4 CUTA NEMF SMARCC2 CZIB BRD9 BET1 PCNP C8orf33 PIK3R4 SDHB IGBP1 UBE2V2 GABARAPL2 RPL9 FBXW5 RPL14 ARFGAP2 KARS1 KANSL1 STUB1 FUNDC2 DHX30 CDC26 RPLP0 YY1AP1 CCT6A COPS5 ACO2 SELENOK BOLA2 RNF34 COMMD1 PMPCB COPS6 LAMTOR1 TFG ERCC3 ABHD4 RNF20 SH2B2 DCTN4 NARS1 FUNDC1 BLOC1S2 ZNF558 GCN1 TYW3 FMR1 POP5 DCAF12 CCDC59 NGRN HYPK NDUFS6 PJA1 NDUFS4 BNIP2 TMEM59 PPIL3 TEX2 TPT1 CAND1 YME1L1 PPP1CC BMS1 TMEM41B MMGT1 MRPL3 MRPL51 NDUFB9 MAEA SSR2 MTX2 ZNF136 MRM2 VGLL4 CLPP DNAJC2 UPF2 SLC35B2 PNPLA8 RING1 PANK2 GLO1 GNL2 PCBP1 FHIP2A PSMB6 TBC1D9B SNUPN RIC8A ARCN1 ANKRD17 XPO1 AATF DNAJC7 ZNF189 TMEM60 BANP MPC2 FNBP4 COX6B1 LEMD3 NDEL1 GAR1 EEF2 TYK2 TRAPPC3 XRCC5 TBL2 ATXN10 BABAM2 PRCP ATP6V1D PFKL TRIP4 POGZ NDUFB3 ARAF CGRRF1 KDELR2 TSPAN17 ACTR1B PGLS MRPL20 RNF14 SERINC3 CLIC1 HECA DPY19L4 SYVN1 NECTIN2 CHMP5 CIAPIN1 DRAM2 TEX10 JKAMP EIF4A2 SYNJ2BP TERF2IP SPCS1 ABCF1 CPSF4 RPN2 GOT2 RPS5 ALKBH6 METTL3 CHCHD2 LDHA LSM2 EIF4EBP2 KIFBP MRPL22 BCAS2 SDR39U1 ABCC10 SEPHS2 CDK5RAP3 RPS24 COPRS KTN1 PPP6R1 RPS27A SNRK COPS3 UBTD2 ZRSR2 BAZ2B PFDN2 COX17 RNF149 KIF3B EXT2 SF3A3 DYNC1I2 TUBA1B EXOC1 ZNHIT3 SLIRP ADD1 PUM3 TRAPPC5 ECD RTRAF XKR8 COPS7A VRK2 NARS2 KIAA2013 SUMO2 RWDD1 RPS6 NOP10 NDUFAF2 PNISR MRPL10 NGLY1 TRIT1 RPS11 UQCR10 EIF4A1 CHD8 THAP4 SNAPIN SLC30A9 DUSP14 TRAPPC2L ATRAID KANSL2 ARPC3 SRSF7 TBP SUPT5H RPS21 ATP6V0E1 RPS25 NDUFS2 TIPARP EIF3G CUEDC2 MEA1 PPP2CA NOA1 TRMT11 MRPL49 ISG20L2 KCTD10 CCT8 HNRNPLL ATP5F1C PFDN6 TIMM10 ANKHD1 MRPS22 DFFA CYREN POLD2 PRPF3 GHITM LASP1 NRDC LYSMD3 PDCD10 PFDN1 DPM1 RBX1 TMEM126A TFB1M CCDC90B TSG101 SEC13 SCAND1 TSEN34 THTPA BTBD6 ETFA KAT5 CPNE3 GARRE1 RPS8 MTR TBPL1 DCTD ZNF274 SESN1 PGM1 RAB2B DHX15 CHIC2 RWDD4 RPL26L1 MAPRE1 SCNM1 SNRPB2 MRPL48 VPS37A BANF1 SART1 GOLPH3 SNF8 RAP1GDS1 BIRC6 ARIH1 AASDHPPT NPLOC4 RAB21 WDR73 VOPP1 RPL36AL USP8 TLNRD1 RFC1 STK24 COMMD3 PIP4K2C OGA PRKRA NAXE TRMT10C CLSTN1 NDUFA6 MOB4 RBPJ SOD1 APEX1 PPP2R5E GRHPR NDUFB11 EMC4 ATP5ME NSF TAF10 RAB8A TTC1 NIT1 MRPL27 SPPL2A FNTA CLK3 RTCB SMARCA5 RTCA PABPC1 FBXL3 COX4I1 SUPT20H SCRIB CCDC43 U2AF1 SCAF11 C1D RPL23 SHLD2 MRPS28 COX18 MFAP1 METTL5 MRPS9 ECHS1 MPHOSPH10 WRNIP1 TRAPPC8 TUT4 CLPX RPL36A GALNT11 ACAD9 TRAPPC6B CKLF ARV1 ATP13A1 PDCD2 CCT4 MTREX MRPL46 KRT10 BIRC2 APMAP TMEM126B EIF3M CLASP1 TNPO1 COQ5 PHB2 APTX DDX27 EIF3E CCDC92 RRP36 MPST FCHSD2 ZUP1 DCP1B SLC35A1 POLR3E CNIH4 C2orf42 RPL6 NELFA ZMYM4 TENT4A CCNH CSNK2A1 PUM2 SEC24B WWP1 TRIAP1 LETMD1 FYTTD1 CERS5 DPP8 BRD7 DENND6A ZNF195 CSDE1 MED11 POLR2G RABGEF1 TARS1 RBM15 CAMLG ZNF384 PPP1R35 POLE3 IMMT ERGIC3 TCF12 CPSF3 GRPEL1 RPS26 EIF3A TRIM39 GTF2A2 PABPC3 TRMT112 RPL37A GLOD4 UBL5 MTPN MCMBP DLG5 RPS27 TSNAX SPECC1L SCAF8 SMAD4 CHID1 MAD2L1BP KRTCAP2 VCP HNRNPF COG2 TTI2 AQR RBM6 ATP6V0C DCTN3 NSMCE1 STRADB TRIM26 HNRNPH3 CWC15 ZW10 ZDHHC7 JTB BAG6 UBE2N KHDC4 EIF2AK4 ATP5F1A TOMM7 SNAP47 CTNNAL1 ACTR3 RNF135 VPS16 TM2D2 SURF4 PRDX3 MRPS18B E2F6 FIS1 MORF4L2 NFU1 HSBP1 UBE2K GMPR2 SFXN4 EIF3I MKNK1 MED21 MRPL15 HADHA LUC7L3 DNAJC19 FBH1 HK1 STX4 PGRMC2 CLP1 RPL15 RNF4 ARPC2 LRRC37B RPF2 NCK2 MEPCE FASTKD3 MRPL45 DHRS1 GINM1 H3-3A GOLGB1 LSM6 ATP5F1B SRP9 SAT2 COPB2 CD63 BECN1 TFB2M RPS3A ARL8B SLC25A32 KAT2A RPL21 MAF1 ZNF622 IDI1 TSLIG1 TBK1 TAF11 MTPAP TDG PSMB3 TMEM128 DNTTIP2 BTG1 NUP35 RACK1 CSTPP1 AP5M1 GUSB PPP1R8 RPS16 COX7B DNAJB11 PSMD2 TTC27 ZDHHC16 PEX2 OSER1 DENND4C RRAGC RPS17 DDX1 GLG1 C2CD5 WSB2 GNPTG PSMA4 EPC2 ARF4 ADRM1 HMGN4 RARS1 QRICH1 RGL2 ZNF746 TMEM167A MTDH HMCES TXNDC5 PDZD11 AP3M2 CDR2 YEATS2 SDF2 RPL39 ZC3H7A GSTO1 UBE2E1 AIMP1 SNRPD2 DMTF1 SUCLA2 LONP1 BSDC1 SELENOS RCC2 WDR70 DYNLRB1 LSM1 VEZF1 TAF7 TSTD2 NOSIP PPP2R1A VPS26A BLOC1S6 CHMP1A SUPT4H1 RAB13 PPID UBXN2A STRIP1 UBR2 TCEA1 TRAM1 KIF5B CSTF3 POLR3B DMXL1 UNC50 TNFRSF1A POLR2B NCSTN HMGCL AP1G1 ATP5PF VPS11 NSMCE2 FAU WIPF2 PSMC1 HAUS2 DNAJB9 TMEM39A EIF1B CNIH1 MRPS35 RPS10 UBA52 TIMM9 ISCU TMEM138 THUMPD1 EWSR1 PSMD1 NAE1 HSD17B12 EIF2AK2 UBR4 IER3IP1 CMTR1 LRRC59 HMBS TIMM23 LCLAT1 SNX27 ERH NDUFA10 ZNF7 INTS8 NISCH RNF103 RASA1 FBXO7 ZFYVE16 EIF4ENIF1 NFKB1 MICU2 SRP68 FBXL12 PSME3 ALG5 SDAD1 ERP29 MORC3 RPL31 TXNDC17 SIRT7 ABHD16A ZC3HC1 IMPA1 SNX2 RAB7A ANKRA2 NUFIP2 SIRT2 UQCRB CAPN7 ATP2A2 GPN1 DYM HEATR5B MPLKIP BRD4 ZBTB5 FBXL5 BUD23 ANXA7 PSMA3 SLC25A46 DROSHA ATP5MF RAB18 IARS1 RPL35A SRSF3 SUMO4 WDR26 ABCB10 MMADHC NEDD8 LSM3 AFTPH COA6 UBR3 RNH1 PSMG3 PRPF38A SEC22B MRPS11 SDHA CHCHD3 NUP214 TMSB10 ZDHHC18 PPME1 MTCH1 C14orf119 MED17 COXFA4 SAP130 OXSR1 ZBTB8A HPF1 ADNP PRKD2 RPL19 RABGGTB PPP2R2A PFDN5 STX10 HSD17B4 HSP90AA1 PRICKLE4 MFF SLC15A4 TSR2 HNRNPA2B1 CBX1 HSCB SLC25A3 NECAP2 AAMP ZMIZ1 SMNDC1 MYL6 NDUFV1 CALCOCO1 TSFM POLR1C IAH1 PROSER1 HSP90B1 CUTC PCID2 TMX1 CMC2 PRPF38B ATF7IP LONP2 VPS72 TDP2 ATP23 YIPF6 HINT1 WDR12 MRPS23 COX6A1 NDUFB5 SRSF11
